Source: Rummagene, which extracts columns of genes from supplementary tables. Genes are given as human symbols even where the study used another organism, and not in the table's order.

Genes (6): DNMT1, YAP1, SNAP29, SNAP23, MDC1, HGS
Column: 40164_2024_Article_569.nxml-Table_1-O-GlcNAcylation_protein

Genes (8): CD274, MRE11, SIRT7, IGF2BP1, RBM15, AKT1, PARK7, SF3A2
Column: 40164_2024_Article_569.nxml-Table_2-Ubiquitination_protein

Paper: PMC11529444
